Paper: PMC5753623 (part 1 of 3)
Source: Rummagene, which extracts columns of genes from supplementary tables. Genes are given as human symbols even where the study used another organism, and not in the table's order.

Column: epi-10-27-s2.xlsx-Table_S1-Unnamed_5
Caption: Click here for additional data file
Genes (509): ACER3, AP2A2, BOC, GGH, SOX21, EPB41L1, KRTAP20-1, MCRS1, MIA, NUP88, SIX3, MED17, ACLY, ACAP2, DNASE2, PRR14, MTARC2, ZNF879, HLA-E, TAOK3, OSCP1, RPLP1, THOC7, ZNF346, ZNF717, THYN1, EPHA7, TGFB2, NUBP1, FAABTP, ZNF662, CEP68, CRCT1, TTC27, SLN, TREX1, ARHGAP40, DLL3, FAH, DORIP1, NLRP3, BCL6B, DLX1, DDX21, CLBA1, SLC25A21, P4HA2, LRRC69, ADHFE1, ANXA2, ENTREP3, SCRN1, IRX3, TNFSF4, MTIF2, CNNM4, KCNG2, ATG9A, NOP9, SLC14A2, MICB, DCN, NDUFB4, FZD1, UBE2V2, HYDIN, HSD17B13, FNDC1, SOX17, SPR, RAPH1, CEP350, ERAL1, ADAD2, HDAC4, SYDE2, SLC9A2, FBXO4, DDX18, SLIT3, STARD13, GBE1, LIPJ, ITIH5, NFYA, SMU1, IGLON5, PCDHGA11, CDK3, FOXK2, ZIC4, EDNRB, ASAP3, GPR22, ATP6V1H, PODXL2, PKNOX1, NTRK3, FANK1, HNRNPC, ZBTB7A, LRP1, PAX2, CSTF1, BRCA1, TMEM204, GNAO1, TOR4A, DUSP19, HLA-DOB, FEM1A, NDUFB7, CYB5R5, SORBS2, HTR2A, ETV6, PAK1, SLU7, PDE10A, GUCY2D, SMAD7, ZNF25, ISL1, NECAP2, ZC3H3, AQP9, EPHA6, TRIM56, PHOX2B, MSRB3, HS3ST3B1, DMPK, KCNJ16, CDKAL1, ACTN4, COPS5, ABHD4, LMNTD1, DMWD, CLSTN2, AGRN, FOXL1, TAP1, ANKRD30BL, CDC50A, BARHL2, NOL3, ZNF311, ZNF500, SEC61G, IGF1R, SPATA32, TMCO1, GALNT7, ZNF718, NCBP2, MOV10L1, CNNM1, SNAP91, FAM204A, TNK2, ARNT, D2HGDH, ASPM, PLOD2, DUSP8, CCNA1, TAMM41, GFOD2, RNF6, TLR5, STEAP3, PLXNA4, CPXM1, TOGARAM1, SLC49A3, KALRN, ASTN1, INHBB, NDNF, KLHL30, CENPF, LRRC58, ALG10B, AGAP1, EPHX4, SEMA4B, CASZ1, ZNF514, EPN1, UNC45A, PPP1R3C, SULT2A1, HERC3, SLC15A4, SEZ6L, PGBD1, SLC4A2, DCLK2, TJP2, TSBP1, EMX1, WDR35, USP7, ELFN1, HIP1, PELO, TSSK6, DSCAML1, RNF14, SPMIP4, ADAMTS16, FAM3C, NOMO2, FKBP8, TUBGCP5, PHLPP2, NACA2, TNS3, PRKCB, DAB1, SPTBN4, ALOX12, CYP2F1, ARID3A, ETNK2, CHD9, CDPF1, ARSJ, TMCO4, CFLAR, EOMES, CST8, VGLL3, PNPLA6, REEP3, TRNT1, LIPA, SHISA7, STAT4, SPN, BRMS1L, FOXRED1, RBM42, ZNF438, SULT2B1, TCEA1, MAB21L4, FTCD, RSU1, NDN, CYBRD1, GALT, NPAS2, LY6E, KLHL14, TAPBP, SLC17A5, ARIH1, RASSF5, PSG3, BCKDHA, HEBP2, TBL1XR1, TPRX1, PHOX2A, PPIC, SERTAD4, HIF1AN, ARMH3, ZNF607, NOTCH4, H2AC21, TMEM232, NHSL3, GPM6A, RNF122, DCPS, SPESP1, ACSS2, BMPR2, CUX1, PLEKHG1, ZNF426, GPC1, CLEC16A, CDK12, LRRIQ4, RIIAD1, SMAD5, FAT1, HOXD11, ECPAS, GPANK1, BBOX1, HRNR, INPP5B, TSPAN9, GALNT9, DMBT1, NHLRC1, PTPRG, DNAAF3, TACSTD2, TCF7, ARHGEF10L, RPS6KA5, UNCX, RAP2B, HS1BP3, LMO7, RUNDC3A, CPEB2, VPS16, ZNF420, RNGTT, NKX2-4, DAZAP1, IRX4, TUBA1A, MXD4, DTNBP1, EVX2, TNFSF14, C11orf71, HCN3, HOXC5, PCCB, SLC39A8, FIGLA, DSC3, ZCCHC24, ETF1, SESN3, CCNF, LRCH4, TRMT44, NICN1, C6orf62, PCP4L1, ADARB2, SLC6A5, NR2F2, NBPF1, PHYHIPL, FAM47E, ASXL2, GFRA3, CBS, NKX2-2, PDX1, SLC30A6, ZNF324, APBB1, BCL3, ZNF682, UBE2L6, SRF, GJC1, APH1A, ESAM, CCDC83, RAD50, INPP5D, HES4, CLIP4, PTH2R, CCDC51, MAMDC2, CADPS2, BCL7C, INHBA, SOWAHC, GNA11, MAP2K3, DCLK3, PRXL2C, AARSD1, RXRA, KCTD2, CPNE1, NAA30, SULF1, ERH, MPPE1, MYBL2, MYO5B, LDLRAD3, SDF4, XPO5, ABHD16A, TACC2, ABHD10, CREM, SLC16A10, SLC20A2, ANKRD11, ITGBL1, STAM2, FBXL20, AHI1, NEK3, DMBX1, ARHGAP28, SNTB2, TMEM225, TUSC1, COPB2, MAD1L1, CKLF, SDK1, GMPS, XPO1, SCYL3, SLC45A1, B4GALT6, TRIB3, FAM174B, INSYN1, LST1, BPNT2, CFAP251, SUMF1, CYP26B1, UBD, RFC4, EYA2, CACUL1, GLB1L, IL1RAP, PPP1R9A, ZFP69B, CEP170, EIPR1, EFCC1, TRIL, ZNF878, EGFLAM, CNIH1, DEPDC1B, LY86, ODC1, BDH1, CD44, HAND1, NOX3, PRDX6, SMYD3, CIC, PLD5, TRMT11, CABP7, TRUB1, RPL35, GAK, GBX2, OXCT1, SYNDIG1, ZMYM5, LRRTM1, IQGAP2, SRSF8, LTV1, TFR2, ATP13A5, SAFB2, ZDHHC6, MOCS3, RASA3, MAP7, MTMR2, NFYB, PITPNM3, ZDHHC20, BCAS3, WNK2, NR2E1, NFS1, VSNL1, MIDEAS, MECOM, ADAR, CCER1, ISOC2, GIGYF2, COL19A1, RAB8B, KLHDC7B, SMG9, DCDC1, TIGIT, MGLL, ENO4, RNF180, CCDC92, AGTR1, SLC39A10, GPR158, TRAF6, MAN2C1, IRX6, RORA, NCOR2, CERS6, FOXN3, LAMP1, KCNJ5, SEC61A2, PLAAT4

Column: epi-10-27-s2.xlsx-Table_S2-Unnamed_2
Caption: Click here for additional data file
Genes (298): LRRC69, PCCB, MICB, PIK3CA, TRIL, RAB4B, TACSTD2, KIF26A, ZNF823, NDUFB7, SMAD7, COL5A1, ANKIB1, MUCL3, ATP13A5, WNK2, IER3IP1, TMEM74B, RNGTT, SHH, ADAMTS16, SLC14A2, TAOK3, HEBP2, SNRNP48, TUBA1B, TMEM266, ABCB6, TOP1MT, TEX30, PPP1R3C, DAB1, OR14J1, TFR2, CXXC5, DNA2, DORIP1, MXD4, FZD1, RNF122, SHISA7, ZCCHC24, SPMIP4, STAT4, SLC35E2B, EPHA7, KCNJ5, SACK1B, KHSRP, ZC3H3, FEM1A, FEM1B, PDIA6, ESAM, CPEB3, FAM163A, CCER1, TOR4A, GALT, MED17, KCNG1, CYP26B1, CABP7, LDLRAD3, LAMP1, ZDHHC20, ALKBH5, CEP135, APC, TBCD, THSD4, SVIL, SHROOM3, SPTBN4, EMX1, ZNF324, HS1BP3, RSPO2, MRC2, ABHD16A, GBF1, PGBD1, LY86, ATOSB, STARD9, ARMH3, XPO1, SLN, CBS, PDX1, PGD, MECOM, HDAC4, INPP5B, DCLK3, ZNF607, SMYD3, WDFY2, PHLPP2, ANKRD11, PTPRG, HIP1, SERTAD4, TPRX1, SOWAHC, RNF183, SLC15A4, NDNF, GREB1L, MATN1, FER1L6, BGLAP, AQP9, SLC30A6, UBE2V2, ZNF514, ECPAS, FTH1, PHLDB3, GALNT7, H3C12, UAP1L1, SMG9, MELK, BSN, HLA-DOB, GPR158, NALCN, EGFL8, CRCT1, FANK1, DNASE2, RGMB, UCK2, CTXN1, ETNK2, ZNF292, SLC49A3, ACAP2, SDK1, TIAM1, TRIB3, LRP1, PPM1H, MYF6, SMU1, TMEM232, ANKRD33B, ZNF296, PRDX6, NBPF1, ZNF143, RBM42, TAP1, TUBGCP3, CERS6, PKNOX2, NKX2-4, MAP7, CIC, PACS1, TAPBPL, EBF1, NAA30, INSYN1, IGLON5, KLHL14, PKNOX1, PANX1, MMP15, KLC3, SLC9A2, NHLRC1, PRR15, UBE3D, INHBB, TTC27, DNAAF3, ZNF790, MTARC2, GOLPH3, IQGAP2, SNCAIP, KCNG2, ZDHHC6, VSNL1, FKBP8, FAM47E, ARHGEF10, NPAS2, HERPUD2, GMPS, CEP350, ZNF346, C14orf132, PTPRJ, LTV1, KCTD14, FNDC1, DPYSL2, TUBB, DSCAML1, ACER3, PCNX1, GGH, ACTN4, NFYB, PHYHIPL, CCDC83, TFAP2E, EIPR1, TRMT11, BCL6B, BBOX1, AVP, TUBGCP5, EPHX4, ITGBL1, MALSU1, HCN3, SLC16A10, EVX2, ASPG, NICN1, BOC, CRYL1, RCVRN, LRPAP1, PCP4L1, RPL35, PRXL2C, FBXL14, REEP3, FBXL7, TJP2, ASXL2, ZFP69B, TBXT, PLD5, ZSWIM5, ZMPSTE24, ABHD4, FIGLA, CCNF, PHOX2A, HGFAC, OR5V1, CDPF1, TRNT1, NUBP1, RIIAD1, ZNF426, SLC6A5, TLR5, RASAL3, HS3ST3B1, ALOX12, RXRA, PXT1, ETV6, CCDC102A, MAN2C1, UBD, CKM, TNFSF4, NR2E1, MTG2, DIP2C, AFF4, MOSMO, CST8, SLC17A5, KRTAP20-1, ISL1, MYO5B, IGF1R, FOXK2, TAMM41, CHD9, GNA11, WDR70, TNK2, SYTL3, MCRS1, ADHFE1, ZNF518B, ABCB8, SEZ6L, ARID3A, ST3GAL6, RPS27, CNNM4, ZHX2, SIX3, ARIH1, LIPJ, TTBK2, ODC1

Column: epi-10-27-s2.xlsx-Table_S2-Unnamed_3
Caption: Click here for additional data file
Genes (634): TUSC1, TCF7, ELMOD1, MALSU1, SELENON, IQGAP2, ADARB2, MIA, ZNF292, FBXL20, FOXL2, PRXL2C, CST8, ZNF716, MECOM, MAD1L1, ZNF143, GNAO1, SOWAHC, ATOSB, HCN3, TMCO4, BCAS3, ACOXL, SHISA7, EPB41L1, EMX1, TAP1, MMP15, ANKRD11, EYA2, SOX1, ZNF682, CKM, ASTN1, PPP1R9A, NEK3, C11orf71, ENO4, ZHX2, PRDX6, ERGIC2, RUNDC3A, SRSF8, GREB1L, PRKCB, SMYD3, FOXK2, RFC4, ARHGAP28, PDIA6, LIPJ, TFAP2E, EBF1, CPT1A, PLOD2, CSNK1D, CNNM4, IGF1R, CYBRD1, TUBB, TACSTD2, ABHD5, GAREM1, TOR4A, LRCH4, FTH1, DLGAP1, PCNX1, ZNF438, CREM, GALE, EGFL7, FAH, SLC22A11, ADAMTS16, H2AJ, SOX8, HSD17B13, ERH, PAK1, PDLIM4, HOXD11, BARHL2, ITGBL1, ZDHHC6, FOXL1, UNC45A, INHBB, SLC39A8, ODC1, MTMR2, ANKRD30BL, KIF26A, WDR35, HS1BP3, SVIL, CDON, NKX2-2, NOPCHAP1, CFLAR, EIPR1, UPF3A, ZCCHC24, NFYA, RXRA, LY86, ETNK2, PDZRN3, UBE3D, ASPG, GOLPH3, SPMIP4, ARHGAP42, NFYB, HMCES, ZNF426, TUBGCP5, MRPL57, STX2, MAMDC2, DMWD, MED17, TNK2, AJAP1, TENM2, SMAD7, PGD, CYB5R5, KLC3, NALCN, TRAF6, CAGE1, ALOX12, M6PR, DPYSL2, SDK1, MRC2, CENPF, VAMP1, BPNT2, MSANTD1, TPRX1, TPO, RSU1, DMBX1, FKBP8, NOMO2, RNF122, GLB1L, PRR15, RASSF5, HIP1, DNA2, ZSWIM2, ADHFE1, PHYHIPL, SORBS2, NKX2-4, SMARCA4, CEP135, MARCKS, ZNF518B, SCRN1, NICN1, TREX1, OR5V1, HNRNPA1L2, BSN, KCNJ12, DYNC1H1, SLC4A2, ALDH3A1, ATP13A5, CDPF1, FZD1, SULT2B1, EOMES, TATDN1, GUCY2D, ACSS2, SPTB, ZNF823, ARNT, ZNF514, IL1RAP, MAP7, P4HA2, GNG8, HOXC5, SEMA4B, STAT4, VSNL1, KRTAP20-1, NBPF1, SNRNP48, RNF6, DEPDC1B, TNFSF4, ACLY, LY6E, FKBP9, LIPA, PCDHA3, DDX18, TMEM266, ZNF718, UAP1L1, KCTD14, NHLRC1, H2AC21, PHLDB3, CADPS2, TTC27, PMPCA, TRIB3, DAB1, PARP12, ACTN4, PGBD1, KALRN, PKNOX1, CGA, PCDHGA11, TOP1MT, FGFR1, TJP2, TCEA1, CCN1, HPCAL1, BOC, WIPF2, HDAC4, CCNF, ZNF717, GFOD2, REEP3, TAPBP, FLOT1, NT5M, BCL3, CEP68, HAND1, NRXN2, CACNA1C, CYP26B1, KCTD2, CCDC102A, LAMA4, SEZ6L, ZNF311, TSSK6, FIGLA, IGLON5, GALT, SUN3, KCTD20, CKMT2, MEIS2, FAM3C, CKLF, PLXNA2, PHOX2B, INPP5D, ZMPSTE24, RAP2B, ANKIB1, HYDIN, ZNF296, DCLK2, GSE1, ECPAS, RAB11FIP2, HGFAC, CCER1, CABP7, SMAD5, ZNF879, TSPAN9, FEM1A, HS3ST3B1, KCNJ5, DLX3, ZNF324, TAOK3, DNASE2, MCC, SPN, INPP5B, TRIL, LRRC58, BCKDHA, ETF1, MRGPRF, STARD9, MCRS1, HNRNPC, FNDC1, KCNJ16, PRR14, PKNOX2, MAN2C1, CLEC6A, RORA, ARMH3, RASA3, KLHL30, LRIG3, LRRC69, RIIAD1, CCNYL1, ZSWIM5, KDM2B, DNAH5, WNK2, EVX2, ATP1B1, DMBT1, DCDC1, ASXL2, CRYL1, PILRA, FBXW12, H3C12, LONP1, CCDC51, ARID3A, FAM47E, VGLL3, DMPK, SHROOM3, MOCS3, GAK, WDFY2, THYN1, LTV1, GALNT7, EPN1, TMEM74B, SLC16A10, HES4, ASAP3, ZFP69B, ANKRD10, CD44, LAMP1, GBE1, SLU7, IRX6, RPLP1, ABHD4, SERTAD4, MICB, SLC25A21, CASZ1, HLA-DOB, MPPE1, LRP1, PLXNA4, CPEB2, FAM204A, LRPAP1, GMPS, SLN, PHLPP2, PTPRJ, LTBP4, ABCC1, RAPGEF1, DAZAP1, NIPA1, FAM174B, ZNF607, CPEB3, DSCAML1, PIK3CD, HLA-E, ZNF346, ALKBH5, DSC3, MOV10L1, ALG10B, SLC6A5, ACAP2, CNIH1, FANK1, RAD50, RBM42, ZNF500, ISOC2, AQP9, PTPMT1, ITGA11, NECAP2, MELK, NAA30, PSG3, ATG9A, EDNRB, TULP3, RAPGEF2, FOXRED1, ESAM, SLC20A2, SLC15A4, SDF4, BCL7C, HTR2A, SNAP23, MAP3K7, SULT2A1, PHOX2A, AGAP1, SMG9, DUSP8, DCPS, SMU1, AFF4, PDAP1, TESK1, MYO5B, PCCB, BCL6B, SNCAIP, ACER3, ZFHX3, NCOR2, NDUFB7, TUBGCP3, SLIT3, COL19A1, STAM2, GGH, FBXO4, LIPI, BGLAP, STAT1, SACK1B, C14orf132, AVP, TUBA1B, DDX21, HEBP2, GJC1, TTBK2, OR14J1, AARSD1, SRF, GIGYF2, NR2F2, SLC45A1, PTPRG, MAB21L4, GPM6A, TRNT1, LY6G6D, ARHGEF10, APH1A, MTARC2, D2HGDH, LDLRAD3, RAP1GAP2, TMCO1, CIC, UBE2V2, MGLL, PACS1, KHSRP, TFR2, GPC1, CCDC83, ZNF662, CERS6, PCP4L1, ST3GAL6, ZMYM5, PITPNM3, CBS, CASP7, SLC4A3, TIAM1, SLC49A3, CEP170, SAFB2, CPXM1, CSTF1, MXD4, TRMT11, RCVRN, ZNF790, SPESP1, NDUFB4, NLRP3, STEAP3, NPAS2, SIX3, IER3IP1, SUMF1, UBD, FAM163A, APC, SACK1F, RSPO2, PPIC, XPO5, MOSMO, NCBP2, DORIP1, SLC14A2, XPO1, GNA11, KLHL14, CHD9, ZDHHC20, ETV6, IFRD1, NR2E1, RNGTT, TOGARAM1, MSRB3, INSYN1, CEP350, BRCA1, GFRA3, IRX4, EFNA4, ZIC4, TEX30, NR6A1, RNF183, FOXN3, ZFP90, INHBA, TAS2R31, MIDEAS, BBOX1, DUSP19, PLD5, BDH1, NUP88, ABCB8, EPHA7, RPUSD3, NFS1, AMIGO1, SPATA32, ISL1, ADAM12, FEM1B, TMEM232, PDX1, CLBA1, TNFSF14, DCLK3, HPS6, ANKRD33B, ARIH1, PPP1R3C, ITIH5, COPS5, SPTBN4, RPS27, RNF14, DTNBP1, GNAS, BPIFB1, TAMM41, AHI1, WDR70, TBCD, MSANTD3, ABHD16A, EGFLAM, NTN5, MTG2, NTRK3, NFIA, CXXC5, RASAL3, MARVELD2, SCYL3, DST, MUCL3, KCNG1, PAX2, ANKRD13D, SLC30A6, CNR1, ATG12, RPL35, NDNF, RAPH1, TBXT, SLC39A10, SLC17A5, FOXI3, DNAAF3, DIP2C, CCN4, ARHGAP40, PRDM1, SRSF2, GBX2, SOX21, THOC7, CRCT1, CDC50A, HRNR, NOL3, NUBP1, MYF6, EPHX4, FOXP1, GPR158, SHH, TERT, FTCD, SOX17, GPANK1, TRIM56, KCNG2, CTXN1, ZNF420, PNPLA6, CDK3, ZC3H3, LRRTM1, BRMS1L, GSDMC, SYDE2, FBXL14, SLC9A2, MAP2K3, TLR5

Column: epi-10-27-s2.xlsx-Table_S3-Unnamed_2
Caption: Click here for additional data file
Genes (243): JMY, SYCP3, NBEA, SLC36A1, HSPBAP1, FHL2, EPHA4, TTYH2, NTM, DMRTB1, KRTAP6-3, ACTL9, TMEM236, SNX29, LIPH, MSC, CHRNA5, LCE1E, ALX4, GSAP, ZNF592, ARHGAP24, DEPTOR, TIPE3, JMJD8, USP25, CAD, APOBR, AACS, CALML3, LVRN, SPEM1, DCTN2, PCMT1, PAFAH1B1, HNF1A, GCKR, ZNF229, ZBTB8A, MAU2, NOTCH4, TMEM200A, MEGF6, GBP3, CCDC149, DIP2C, SLC2A7, NPAS2, DTD1, ARHGAP22, CKM, POU5F1B, TMEM132D, ADAMTS10, SCFD2, DRC12, SAMD14, LMX1B, HLA-DMA, PCSK2, ALOX5, UNC5C, KCNS1, ADAP1, CPAMD8, TBC1D8, PPP4C, THBS2, KASH5, ZNF165, ATRNL1, TOP1, SNX30, HERC2, HLA-C, SHROOM3, GPX6, TRIM26, TMEM125, MBTD1, ALK, EPHB1, HEPACAM2, ALDH2, MYOM2, TBC1D4, RMC1, MYO1H, ZNF251, PCYOX1L, TENM4, CBY2, SEC16B, HS6ST3, SLC8B1, MARF1, CLDN16, TGFB1, WDR70, NEUROD2, FARS2, JAK2, SLC7A14, WDR37, EGFLAM, S1PR4, PSMD6, NXPH1, ADCY2, ZFYVE28, EPHB3, ST3GAL2, SEC11A, SPATA21, WHAMM, COPG1, PCDHB14, PPP2CA, SLC38A2, OR2B3, FCER1A, RBM15B, SWAP70, SLX9, NKD1, TACSTD2, CDCA8, FEZF2, CYGB, DOCK4, DSCAM, TRIM40, TAF10, DEFB129, CHRNB4, WDR20, RPP21, BBS2, PRKCH, COG1, ENPP1, TTLL8, CRCT1, BAZ2B, SMARCE1, CASR, TSNARE1, EVPLL, ANO2, MRPL20, KRT34, GRB10, PURG, COL16A1, TRPV6, UBR5, NUCKS1, CLEC16A, APCS, SDK1, RGMB, SLC17A5, ANKS1A, TMEM243, MCHR1, NCR2, EFCC1, TRIM27, PLEKHO2, PPRC1, SPTBN4, RAB40B, CLMP, RIMKLA, HSF2BP, FBN2, KRT7, SYDE1, UQCR11, MIS18BP1, SNTG2, TMEM242, KIF27, MTERF1, PLSCR1, KCNK9, MUC12, IFNL1, HELT, ABRA, ZFYVE21, MGMT, MAGI2, SART1, WWOX, TMEM132C, ESYT2, C9orf40, MAML2, PIK3AP1, UBR3, ZNF217, MEX3D, CAVIN1, ADORA3, ZDHHC20, IRX3, UGT2B11, PIP, RALGDS, POLR3E, INPP5A, PRICKLE2, EN1, HYCC1, PRIMA1, TNFRSF1A, LEFTY2, OR1A2, OOSP2, MAP2, DDRGK1, UVSSA, MBD3, SMC3, CFAP36, HSPG2, IL20RB, NSMCE1, SLC6A2, MNAT1, CHST11, MSRB1, MBOAT4, NT5DC3, RBM46, ITFG2, MTMR6, SH3BP4, NCOA5, YES1, RALB, RPF1

Column: epi-10-27-s2.xlsx-Table_S3-Unnamed_3
Caption: Click here for additional data file
Genes (469): NT5DC3, HSPBAP1, FRMD6, TPD52L1, CXCL12, GRAMD1B, THBS1, PCDHA1, LCLAT1, GRIP2, SPEM1, DACT2, PURG, TACSTD2, TRPV6, UBR3, PODXL, PCDHB14, RASSF5, BNIPL, MTSS1, TOP1, CMTM3, PTPRS, HES1, FOXA3, BAZ2B, POU5F1B, USP12, SDK1, SMC3, SLC6A2, MACF1, COPG1, TRIM40, C7orf25, USP25, KASH5, SNTG2, RNF6, ARRDC3, CDC14A, PRKCH, CAST, RSKR, KCNS1, C1QL2, TRIM33, CADM1, INO80D, ELOB, HS6ST3, KRT72, CHRNA5, SPATA21, HEPACAM2, DEFB129, NFATC1, CLIC5, KCNQ2, CPAMD8, DDRGK1, IFNL1, NEU4, ZNF682, ELK4, DROSHA, ALDH8A1, MBD3, PRIMA1, SLC10A7, GRB10, SYDE1, STRADA, HRNR, IYD, COG1, MCHR1, MTERF1, LVRN, EMILIN1, USP17L2, PSMD6, BRF1, TTYH2, MSX2, NR2F2, ARHGAP24, SNX30, UBAP2L, ANO2, SLC7A11, ATP6V0D2, GATD3, C1QL1, BUB3, DIP2C, OTOP1, HLA-C, PPP1R14D, GSTCD, ANKMY1, CLEC16A, MYOM2, GPX6, VRK1, SPTBN4, CAD, CNNM1, PPP4C, STON2, NOTCH4, TSNARE1, HAS3, PACS2, PIK3AP1, UQCR11, MBTD1, KCNIP1, COPS8, NOS3, SLC2A12, ACTL9, STAP2, AQP4, IL3, TNFRSF1A, USP5, FEZF2, PAFAH1B1, PRICKLE2, ABRA, SLC12A3, RCC1, ZNF592, GADL1, SMOC2, RAB11FIP3, DEPTOR, PIP, SAMD14, CCNA1, HIGD2B, ADAMTS10, JPT1, KCNK9, THBS2, TMEM243, CACNB2, IRF4, PRCD, SLC17A5, RPTOR, UNC5C, CBY2, PSME3, EI24, ARHGAP22, DPPA3, ACP5, CXCL16, RAB40B, ITFG2, LCE1E, GRAMD1A, CCKBR, TGFBRAP1, RMC1, ADAP1, ZNF229, MUC12, DLGAP4, IRX1, RPF1, ZDHHC20, FBN2, SOX2, PLSCR1, GSAP, FHL2, LSM4, TMEM236, PCDH1, STXBP6, PYROXD2, TRIM27, ALDH2, PYGO2, NKD1, ZNF648, GCK, ABTB1, ENPP2, LHX3, ZFYVE21, CTNNB1, ADAM12, EFCC1, VMA12, ZNF438, DLGAP2, POU4F3, MAP2K5, CRELD2, SHC2, ABCC1, FEN1, NUCKS1, CFAP36, ZNF331, NXPH1, MBL2, SND1, INPP5A, SALL3, TPTE, SNX29, SASH1, AMZ2, ALOX5, ZFP62, MSRB1, CHRNB4, UGT1A5, ILK, ENAH, TBX3, FAM124B, TSC22D2, PRKCI, TCERG1L, SLC2A7, HSPG2, HIPK3, LRRN2, TENT5C, GAS2, TMEM125, MT3, HELT, DEGS2, DET1, MNAT1, MTMR6, DSCAM, PPP2CA, ETV3L, ZNF721, DNAH17, DTD1, LMX1B, IRX3, ZBTB8B, MAU2, RIMKLA, HSF4, GDA, GCKR, GNAI2, DOCK4, TMEM242, MARF1, CHSY1, LRP1B, F11R, ZNF217, SWAP70, SNRPN, CD83, AIRIM, FARS2, ALX4, ZNF26, EEIG1, KBTBD11, ATRNL1, LLGL2, L3MBTL1, MAP3K3, SCLT1, DLC1, SORBS2, ADAMTS2, SART1, HYCC1, ALK, POTEA, ZNF2, SLC36A1, HLA-DMA, JMY, CCDC149, KLF16, TMEM91, PFDN6, SMTNL2, PCYOX1L, SLC38A2, PRPS1L1, P4HA2, HERC2, RPL31, CKM, CIROZ, WWOX, ST3GAL2, JMJD8, ABR, UBAC2, APOBR, PPRC1, DAPK3, PLEKHB2, OR1A2, C9orf40, ZNF165, TEX55, DCTN2, BBS2, NCR2, EPHB3, FRMD1, CHST11, OR2B3, CLMP, GNB1, NBEA, MGMT, COL16A1, NRG3, ASCL2, PRKCZ, PCMT1, PRKCB, BEND4, HNF1A, NPAS2, SLC8B1, TBC1D14, NFKBIZ, MBOAT4, WEE1, UVSSA, EPB41L1, TMEM18, FAT1, CRISPLD2, OR56A1, DRC12, MEX3D, MYBL1, FCER1A, SLC39A6, KIF27, SV2B, CHCHD4, ESYT2, TERT, INCENP, CDON, ZCRB1, OPA1, TIPE3, ANGPTL5, SLC16A6, NUTM2G, MTRF1L, TSNAX, KRT34, ROBO2, WHAMM, EGFLAM, APCS, ODAD3, SHANK2, EN1, TCF12, POLR3E, ZNF585A, WDR70, KDM3A, SORL1, CCBE1, LEFTY2, NEUROD2, ATP11A, ADRA2A, SLC7A14, TTC23, LRRC72, KRT7, EVL, PRR18, CEP57, PGBD3, MRPL20, CRCT1, IRX4, DYNLT1, PLEKHO2, SMARCE1, SEC11A, ELF3, CALML3, SLX9, UBE2G1, GBP3, STARD13, ZNF469, LIPH, TRIM39, STX6, ZFYVE28, YES1, SEC16B, OOSP2, UGT2B10, NCOA5, TBC1D4, NEB, KIF25, CACYBP, ENPP1, ADORA3, STK39, PCSK2, BHLHE22, SLC17A8, TMEM200A, UBR5, S1PR4, ATP12A, PLET1, ADAMTS15, TRIM26, ACTA2, FOXD1, IL20RB, ADCY2, HS6ST1, MIS18BP1, FAM149B1, IL17REL, NTNG1, SPMAP2, ZBTB4, EVPLL, AACS, OR10C1, WDR20, ARAP3, DMRTB1, SLC38A10, SHISA9, CLDN16, NREP, KRTAP6-3, IP6K1, SYCP3, ANKS1A, RBM46, MAP2, MYO1H, ZNF621, RALGDS, RBM15B, TCIM, ZNF251, RALB

Column: epi-10-27-s2.xlsx-Table_S4-Unnamed_2
Caption: Click here for additional data file
Genes (502): PPP4C, GBP6, RBP2, NSF, EIF3H, KCNIP3, SLC7A14, UGCG, NOS1, MLANA, TENM4, ANKS1A, PLXND1, DIP2C, PSMD6, ETS2, HLA-DOA, IDH3A, SEC16B, ADGRE1, ADAM30, B3GNT3, PYY, MGMT, RADIL, PTPRG, THBS2, GTF3A, MRAP2, ATRNL1, FHL2, PIP4P2, MLIP, YES1, IRX3, FAM180A, PRKCH, ARID3A, DUSP29, TGFB1, PRR4, ZNF592, TAF10, WDFY2, LEFTY2, ANO7, CPNE2, RP1L1, KRT34, SLC22A10, PLXNA4, THSD4, ABT1, SLC4A5, SNX29, WWOX, IGFBP2, MAP2, STAB1, ADAMTS16, PIK3R1, MEGF6, SHANK2, AGBL4, PBX2, GSX1, SKI, COL4A2, ANK1, MYO16, RASA3, ADAP1, LDLRAD3, USP25, CHRNB4, FAM53B, SYCP3, CFHR2, MARF1, LELP1, ANKDD1A, HEPN1, WDR27, COG1, S1PR4, RIMKLA, GRAMD1B, TBC1D16, APOBR, HSPBAP1, SPACA3, KLHL21, TRIM71, KRTAP6-3, HS6ST3, MYF5, UNC5C, SFRP5, LTBP2, HLA-DMA, POU5F1, ARAP3, RPL3L, TSBP1, CYP1A1, EFNA5, FAM20C, CCL2, NCR2, NXN, KCNS1, ACAT1, BAZ2B, SORT1, NOTCH4, MEX3D, ABHD17C, TRIM50, POLR3E, CALHM1, MYO1F, TMEM243, ART1, FCGBP, PLEKHO2, JMY, CATSPERB, MIS18BP1, FAM167B, LALBA, BMPR1A, MAN1C1, TLR6, AANAT, EDNRB, PACS1, THSD7B, TRIP10, MBTD1, TMEM125, USP13, ZSCAN4, TRIM26, NEUROD2, EPHA4, SERPINF1, NGB, PEAK3, ANO2, CCM2L, DEPTOR, CPSF1, NXPH1, ZNF229, TNP1, PIP, ZNF165, GSAP, ZBTB8A, S1PR2, OR1A2, SMIM21, MYO1H, C1QB, NGF, EGFL8, PIK3C2B, IL20RB, PKD1L1, SLC2A7, PDZK1IP1, RBM33, MBOAT4, LGALS7B, LRRC74A, PRKCA, FBN2, INPP5A, ST6GALNAC5, NPTX2, FAM117A, DCTN2, MCOLN3, CRISPLD2, PCOLCE, ART4, PPP1R11, NABP2, ARHGAP22, CCDC149, ALDOB, RASGEF1C, AACS, LHX9, PTPRE, TMEM200A, WASL, TPPP2, LVRN, IRGC, ZNF217, ERICH1, SPEM1, CABIN1, HES2, ZNF519, RNF126, KRABD3, WHAMM, CST9L, FBRSL1, OOSP2, HELT, SLC19A3, TBC1D8, ABTB3, CCER1, LCE1E, DEFB129, PCMT1, B3GALT4, OXGR1, NT5DC3, STAC, SNCAIP, ALOX5, HK2, CNTN2, TTYH2, DDRGK1, MUC12, OLR1, COTL1, CRCT1, SYNGAP1, KASH5, EIF4E1B, MRPL20, RPF1, TRIM27, ZNF544, KCNK9, TMTC1, APCS, TREML1, CCN5, CDCA3, NMRK2, SH3BP4, CRTAC1, SEC11A, DMRTB1, MTERF1, PIP5K1C, RBM15B, OR2B3, KRT76, RBM47, N4BP2, SNX30, CALML3, NCOA5, CTRB1, SPATA21, RMI2, CR1L, CCND2, OR2H1, EPHB1, OR8B3, TMEM132C, ESYT3, HYCC1, NWD1, MRPS18B, CHRNA5, MRPL18, SH3RF1, RHBDL3, TMCO4, RNF166, SPTBN4, KRT7, SMARCE1, MCHR1, HPCAL4, EFCC1, DOCK4, TSHZ2, MOB1B, CRAMP1, DBNDD1, TRIM40, CASR, TNFRSF10C, NUDT3, RAB40B, TIPE3, CKM, MNAT1, KLF1, XIRP1, MAGI2, SAMD14, MIXL1, UQCR11, LMTK3, SOCS3, MSRB1, GUCA1B, KLHL26, TTLL8, CBFA2T3, SLC38A2, IGDCC3, CLMP, ANKRD9, SWAP70, MRGPRX3, ATP9A, LRIT2, EHBP1L1, EYA3, MAU2, HERC2, EVPLL, NKD1, ENPP1, FHOD3, TRPV6, PYGB, WIPF3, LIPH, RGMB, NR2F1, TAS1R2, ZNF232, PIP4K2B, MFSD11, SLC9A1, JAK2, MTMR6, PPRC1, JMJD8, CHCHD6, ABCC10, FARS2, CAVIN1, C12orf57, KIF27, UGT2B11, TTLL2, MEGF11, ADARB2, LAPTM4A, UPB1, DENND1C, HNF1A, TFR2, ITGB3BP, ANKRD44, UBR5, RALGDS, PRICKLE2, TSNARE1, SLC8B1, SMARCC1, ZHX3, S100B, SLC35F1, ZFYVE28, ASCC1, TNFRSF1A, NPL, SLX9, ADAMTS10, NEURL1, RPP21, ZNF132, CFAP100, CACNG3, CAD, UVSSA, EGFLAM, ZNF532, HLA-DPB1, INHBC, PRRC1, FLT1, ST3GAL2, GBP3, TCERG1L, UNC13A, DTD1, HEG1, STC1, NEURL3, LRRN4, PRM1, ITLN1, MYO10, DAPK2, MAML2, CXXC4, KCTD17, FEZF2, ZFYVE21, WDR20, CRYBB2, CPAMD8, MYOM2, HEPACAM2, EBF3, IGLON5, LMF1, UBR3, GLB1L3, ALDH2, CDC42EP1, COL9A3, NOTCH1, SART1, WDR37, CCNF, FAT1, TMEM242, CCDC85C, TBC1D4, LY6G5C, CDH23, SMC3, MATK, NUCKS1, SEMA6B, TMEM61, FRY, SRRM2, KCNN1, GCK, RYR2, HSF2BP, MBD3, XYLT1, OXCT1, EPHB3, PRIMA1, ADORA2A, SLC6A2, TNXB, ADCYAP1R1, TMEM132D, GRB10, GRTP1, UBASH3B, CRIM1, TRIP4, NSMCE1, SLC46A1, MIGA2, PCYOX1L, NBEA, ATOH8, FABP2, PKN3, FMO1, ACTL9, BBS2, UBTFL1, DNAH17, TMEM236, ZNF608, CAMTA1, PRTFDC1, ZNF251, NTM, EDC4, GPX7, ALX4, LMX1B, CACNB3, SYDE1, SNRPE, ZSCAN10, HSPG2, C11orf87, DOC2B, COL16A1, HLA-DMB, NTN1, DRC12, UBE2U, CBY2, C11orf52, IFNL1, MYT1L, C6orf132, RAB40C, PECAM1, A2ML1, GPX6, CLDN16, NUAK2

Column: epi-10-27-s2.xlsx-Table_S4-Unnamed_3
Caption: Click here for additional data file
Genes (964): LGALS7B, NUTM2G, PBX2, LIMK2, MRAS, PTK2B, FCHSD2, GPX6, POU4F2, HLA-DOA, ANKS1A, CAMK2G, GJA8, S100B, CCDC126, PRTFDC1, ASCC1, PIWIL4, ADAMTS2, LRRC15, SNX30, GPT2, FLT1, GRIP2, GNAT2, XYLT1, PITPNC1, NOS3, SEC16B, AQP4, KIF27, LSM4, CXXC4, DAAM1, C6orf132, RSKR, KLHL21, ZFR2, FCRL1, TOM1L2, NAV2, TMEM61, FAM180A, HELT, SCNN1G, SLFN12L, RASSF5, FOSB, CAMKK1, KCNS1, MIXL1, TLR6, STRADA, IGLON5, PLEKHO2, CPT1A, CACNB3, YES1, CCKBR, HIPK3, POU5F1, TAFA3, SMOX, NEU4, MEX3B, TTYH2, CHSY1, ABTB1, PSME3, ANO2, SEPTIN4, ZNF532, RD3, SMOC2, MTRF1L, MLANA, NTNG1, SYNCRIP, TMTC1, SMTNL2, MAB21L4, ADAM12, ZNF519, SFRP5, CD83, SPATA21, CDH23, MYO16, HES2, PLPPR2, ATRNL1, CFHR2, OR2T12, MTSS1, ADAD1, MYMK, RGS12, TPTE, SNCAIP, PRRC1, TSKU, ZNF2, B3GALT4, DRC3, B3GNT3, A2ML1, SREK1, NT5DC3, LALBA, DET1, ERMARD, PRKCB, FAM124B, SH3RF1, ST3GAL2, RERE, RTP2, CAPN10, PRKCA, DLGAP4, LY6G5C, ASAP1, TNFSF18, NUCKS1, PKD1L1, SLC35F1, RMI2, FAM53B, OTOP1, NXN, INPP5A, OR10C1, AMER3, MNAT1, FABP2, SLC8B1, POLR2I, KCNG2, IRX4, ATXN7L1, EHBP1L1, PGS1, MED18, MAU2, KCNIP3, TBL2, EYA3, CDC42EP1, SNRPE, ASCL2, IGFBP2, ANKRD44, CACNA1G, ABCC1, BRD7, ART4, NPTX2, LRMDA, JPT1, HOXC6, EFNA5, ANK2, STAB1, EVPLL, NOL4, CCL2, EMILIN1, PEG10, TRIB2, GFI1, OOSP2, MTMR6, PRR14, PRR4, CTRB1, CCM2L, DLGAP2, MRAP2, INHBC, PGBD3, PDCD1, MGMT, DRC4, SLC38A10, PLXND1, TRIM15, PIP4P2, RPL31, NFKBIZ, GLB1L3, MRPL18, ADAM30, TEX101, LCLAT1, APCS, TNFRSF1A, AP2S1, UBE2U, GFRA1, UBR5, ARF1, F11R, SART1, ATOH8, NEURL1, IRGC, PIK3C2B, SLC7A11, LDLRAD3, SLC4A5, HLA-A, CTBP2, SORT1, PACS1, TNFRSF10C, CIROZ, TBX18, GTPBP8, ITLN1, PSMA7, NXPH1, PSMD6, TMEM200A, URB2, ANGPTL5, MSRB1, TRIM71, DENND1C, COL6A2, TSNARE1, PRKCH, ENPP2, PIK3R1, TAS1R2, IRX1, WDFY2, MTMR11, PSMB9, DCTN2, DAPK2, SLC39A6, FEM1C, FARS2, MCFD2, CXCL12, TCL1A, RBP2, ARAP3, SLC38A2, KLF1, SLC46A1, THSD4, PNPLA7, PRPS1L1, NXPE4, PRR18, PRDM1, PDS5B, C7orf25, BBS2, INSIG1, CKM, MAP3K3, MTERF1, PRELID3A, POLR3E, CDC42, MARK2, EDNRB, MCC, GBP6, ART1, ADORA2A, IQSEC3, NSF, USP17L2, OLA1, ILK, RASSF8, BRF1, GRTP1, CDCA3, OR2B3, KRT72, TACC1, DRC12, ZNF217, HRNR, ANAPC16, EML1, ERICH1, CPAMD8, CAMTA1, ABHD17C, MYO1F, TBC1D4, SPEM1, LLGL2, NR3C1, LTBP2, GALNT9, CCN6, COG1, NCR2, IP6K1, COTL1, UBR3, ADARB2, COL9A3, PIP4K2B, SPMAP2, PTPRE, CTNNB1, PLA2G4F, MBOAT4, PREP, LAPTM4A, ARHGAP22, CD59, TGFBRAP1, CLDN14, FHOD3, IGDCC3, RTN2, HK2, MBD3, NMRK2, SNX17, CCNA1, RBM47, CTDP1, GRB10, COL4A2, DEPTOR, RAB34, IFFO2, NR2F2, BNIPL, UQCR11, RPL3L, CYP27C1, JMY, TERT, TBC1D16, ADRA2A, MACF1, ADGRF5, VDAC1, UVSSA, FAT1, ZNF592, MIS18BP1, ZFYVE21, HIPK2, WDR20, DNAH17, CRAMP1, INO80D, SWAP70, TDRD6, CYP4B1, FECH, C1QL1, COL11A2, ZNF678, THBS1, SASH1, S1PR2, CLIC5, INSYN2B, WHAMM, PPP4C, BHLHE22, IL17REL, GSTCD, RBM33, MCOLN3, ZNF544, NOTCH4, GPX7, HS6ST1, HPCAL4, CRISPLD2, CXCL16, LFNG, JMJD8, WWOX, TRPV2, CYFIP2, ATP9A, CNTN2, ZBTB8B, PHLDB1, ROBO4, OXCT1, PIP, IFNL1, FAM117A, SPACA3, ACP5, OR8B3, PSMB8, ZNF648, GSTM2, PTPRS, MRPS18B, CREB1, ZNF132, WDR81, SLC35D4, ADAMTS16, SPACA4, LMF1, SV2B, SGF29, ZNF438, TRIM27, DNAH12, NR2F1, KCNK9, SLC10A7, DAP, DPEP1, LRP1B, PEAK3, PYGB, PDZK1IP1, TTLL2, NGB, PRIMA1, ZNF33A, DAG1, DUSP29, MYO1H, RP1L1, CYP1A1, TPPP2, ODAD3, SCLT1, USP5, AKT3, CDH9, TMEM242, ADIPOR1, OLR1, SMIM21, IL1B, SRRM2, XIRP1, DEFB106A, RNF126, SHC2, RAP2B, RSPO2, GCK, ZNF251, TRIM26, TIPE3, SETBP1, GOT2, CLDN16, ELN, C1QTNF6, PRKCZ, CHRNA1, ENAH, PON1, NALF1, PCYOX1L, SLX9, CHI3L2, HEPN1, NOL12, EPHX1, SFSWAP, TSHZ2, GRAMD1B, HLA-DMB, ANO7, CD300LG, CARD11, ADCYAP1R1, AANAT, TMCO4, PKN3, ARRDC3, GJA4, RNASE1, CRIM1, NPL, ZNF621, PRM1, WDR27, ZZEF1, MRPS23, ABTB3, CST9L, BMPR1A, ZNF682, UBTFL1, ROBO2, FBN2, MPZL2, MYF5, SKI, AGBL1, FRMD6, KCNQ1, GUCA1B, MRPL20, THSD7B, SPHK1, ZNF232, ANKMY1, EIF4E1B, KRTAP6-3, ZNF44, SLC12A2, INPP5D, TSPAN18, NCOA5, TSNAX, CCBE1, SLC6A6, MYEOV, CCDC149, SLC16A6, PDE2A, TRIM39, POGZ, DEFB129, TAF3, PPP1R3B, ZSCAN10, NPTX1, AAGAB, GLIS3, RBM15B, GNAI2, LRRN2, ZNF26, NUAK2, CLMP, DLK2, THBS2, KLHL26, MRGPRX3, NGF, NABP2, S1PR4, PYY, FAM149B1, KRT76, MIGA2, KCNIP1, CCN5, IDO2, CR1L, TMEM125, ZNF721, VEGFA, CAST, FHL2, PLEC, TBC1D7, ADGRL1, PIP5K1C, RYR2, CDK10, GALK2, TAFA5, HYCC1, GADL1, PCMT1, NWD1, SMC3, TMEM18, LGALSL, C11orf87, DBNDD1, KASH5, SMCO3, PYGO2, LHX9, CFHR4, SOX2, ALDH8A1, MOB1B, POU2AF3, BTRC, NEURL3, LOC728743, CRCT1, ALDOB, CLYBL, LGR6, DAPK3, CHRNA5, CATSPERB, ENPP1, DCTN1, UGCG, PATZ1, SAMD14, NPAT, KCTD17, C1QTNF1, EPHB3, NEB, NOS1, SLC6A2, SALL3, PCDHA1, RNF166, TCF12, DYNLT1, ELOB, CALML3, YPEL2, NLRP12, SOCS3, CACNB2, FRMD1, TRIM10, MYO10, CHRNB4, ZNF620, BEND4, RBPMS2, CTSE, ACVRL1, TFR2, TCIM, COL16A1, EGFLAM, EI24, NRGN, TMEM243, GPD2, ASRGL1, ITGB3BP, ADAMTS10, ITGB1, USP25, STAP2, NKD1, KLF6, DOCK4, CCDC93, TCERG1L, POLR3B, SORCS2, KIAA1549, RPF1, GDA, LEFTY2, RIMKLA, EDC4, MLIP, TBX3, ALX4, NOTCH1, CALHM1, DMRTB1, APBB2, NREP, STARD13, RAB40B, FSHR, LMTK3, HS6ST3, OR1A2, PRICKLE2, HES1, STXBP6, LELP1, KRT34, ZNF469, FOXA3, ALOX5, PDGFD, BEND5, ZHX3, CEP57, TRIM40, LIPH, RPS3A, CDC14A, KCNN1, PPP1R14C, LMX1B, DIP2C, GSX1, MYBL1, WDR1, SEMA6B, POTEA, EFCC1, TNFRSF11B, DOC2B, CCNE1, ZNF165, ANK1, WEE1, SLC2A12, IDH3A, C12orf57, ABR, FCGBP, TNFRSF8, TRIM33, CCNF, SMARCC1, TMEM236, WDR35, UBAC2, EEA1, PPP1R14D, GTF3A, GSAP, CUZD1, TEX55, TENT5C, CACNG3, DPPA3, NRXN2, ACTA2, ZSCAN4, ZHX2, TNRC6C, NEUROD2, USP13, AMZ2, SNX29, PFDN6, CD4, PPP1R11, ARID3A, IL20RB, LVRN, TNP1, SCOC, HERC2, PLEKHG5, CWC15, CCND2, DDRGK1, PLEKHB2, HLA-DMA, ACTL9, TSC22D2, EZH1, STON2, OPA1, UNC5C, SNRPN, KCNK2, EIF3H, MFSD11, ANKRD33, HSPB2, ANKDD1A, ADAP1, TPD52L1, RASGRF2, RBP1, ARID5B, STC1, SHISA9, SEC31A, HSPB7, MT3, AGPAT1, NTN1, DSC1, SERPINF1, SEC11A, CADM1, ALDH2, FRAS1, UBASH3B, PPRC1, MTA3, STK39, ZBTB4, KDM3A, SPTBN4, CABIN1, IRX3, FZD5, WASL, GBP3, CCHCR1, CPSF1, UBE2G1, L3MBTL1, RADIL, GLI1, IGF2BP1, AACS, TSBP1, LRRN4, KRT31, ETS2, ZNF585A, OR2H1, CAD, HLA-DPB1, CENPO, CACYBP, CACNA1I, ST6GALNAC5, HEPACAM2, TRMT44, RASGEF1C, LRRC74A, MEX3D, PLET1, EARS2, C1QB, SYDE1, LRIT2, LCE1E, LTBP4, FMN2, PLXNA4, ZNF608, UNC13A, KRABD3, SMIM43, KIF11, CDON, ZNF229, BAZ2B, LMO1, STK16, PARVG, CRYBB2, VMA12, CPNE2, TMEM51, TREML1, FAM167B, MCHR1, COPS8, AIPL1, JAKMIP1, ADTRP, ZCRB1, FEN1, RALYL, CLK1, STAC, MAN1C1, PUM1, CFAP46, ACAT1, PAX2, FMO1, SYNGAP1, ADGRE1, MYT1L, DEGS2, MAP2, TNXB, SEPTIN10, PECAM1, SLC2A7, KLK10, HSPG2, TRIP4, PODXL, UBE2E1, TRIP10, KRT7, OR56A1, ATP12A, DROSHA, SLC7A14, HNF1A, CCER1, C1QL2, TNK2, HSPBAP1, WIPF3, SLC22A10, LRRC72, KBTBD11, BDH1, KRT80, BUB3, HEG1, TTC23, TRIM50, RALGDS, TTYH3, CHCHD4, CBY2, RASA3, SLC19A3, SCARF1, CD38, CHCHD6, RUSC1, MAP2K5, FCN1, ANKRD9, OXGR1, UGT2B10, HMBS, MARF1, DTD1, FBXO24, UBIAD1, RHBDL3, INCENP, GAS2, KLF16, DLC1, VRK1, TRPV6, MYOM2, TYSND1, FEZF2, RNASEH2A, NFATC1, KIF25, ZFYVE28, KCNH5, GATD3, PYROXD2, HIGD2B, ATP11A, ESYT3, CEBPG, ATP6V0D2, TMEM45A, KDM4E, USP6NL, CD8B, GPC1, SHANK2, MSX2, KCND2, PFKP, CBFA2T3, NBEA, APOBR, HAS3, SMARCE1, SLC17A8, TBC1D14, TMEM91, NUDT3, LHX3, BCL7C, MUC12, P4HA2, FOXD1, KCNQ2, MBTD1, SLC9A1, SYCP3, ZNF611
